Paper: PMC9492672 (part 14 of 35)
Gene lists read by software from the paper's tables and supplementary files (Rummagene). Names were converted to human gene symbols, whatever the organism studied; row order is not kept.

Column: 41467_2022_33140_MOESM5_ESM.xlsx-322320_3_data_set_6842449_rh6lh-AST_Knn_m1
Caption: segregation, we identified pathways that are differentially weighted in each microglia subtype using gene module**2**  Supplementary Data 2
Genes (1311): AAGAB, AAK1, AASDH, AASDHPPT, ABCA5, ABCD3, ABCF3, ABI2, ABITRAM, ABL1, ACAD11, ACADSB, ACBD3, ACBD6, ACIN1, ACSS3, ACTR3, ADAM10, AEBP2, AFF4, AFG1L, AFG2A, AFG3L2, AGFG1, AGK, AGO3, AGO4, AGPAT5, AGPS, AHCTF1, AHI1, AKAP9, ALG13, ALG5, ALG6, ALS2, AMBRA1, AMMECR1L, ANAPC1, ANAPC10, ANGEL2, ANKFY1, ANKHD1, ANKRD10, ANKRD13A, ANKRD13C, ANKRD17, AP1G1, AP3B1, AP4E1, AP5M1, APBB2, APLF, APPBP2, AQR, ARB2A, AREL1, ARFGEF1, ARFGEF2, ARFIP1, ARGLU1, ARHGAP12, ARHGAP21, ARHGAP44, ARHGEF12, ARID1B, ARID4B, ARIH1, ARL6, ARMC8, ARMH3, ARNT, ARRDC3, ASB3, ASCC2, ASCC3, ASH1L, ASH2L, ASXL2, ATAD1, ATE1, ATF2, ATF6, ATG2B, ATG4A, ATG5, ATG7, ATL3, ATM, ATP11B, ATP11C, ATP13A3, ATP6V1H, ATP7A, ATP8B4, ATP9B, ATR, ATRN, ATRX, ATXN10, AUH, BABAM2, BBS4, BBS7, BBS9, BBX, BCAS3, BCKDHB, BCLAF1, BDP1, BEND6, BIRC6, BLTP1, BLTP3B, BNIP3L, BRAF, BRCC3, BRD10, BRD7, BRWD1, BRWD3, BTAF1, BTBD10, BTBD7, BTBD9, BTRC, C11orf58, C2CD5, C9orf85, CACUL1, CAMSAP2, CAMTA1, CAPN7, CARF, CASC3, CASD1, CASP2, CASP9, CAST, CCDC125, CCDC14, CCDC15, CCDC171, CCDC190, CCDC66, CCDC91, CCDC93, CCNJ, CCNK, CCNL1, CCNT1, CCNT2, CCNY, CD302, CDC16, CDC23, CDC27, CDC73, CDIN1, CDK12, CDK13, CDK14, CDK8, CDKAL1, CDKL3, CDYL, CENPC, CEP120, CEP192, CEP290, CEP70, CEP83, CEP95, CEP97, CEPT1, CERT1, CETN3, CHCHD3, CHD1, CHD6, CHDH, CHIC1, CHIC2, CHM, CHORDC1, CHP1, CHSY1, CHUK, CIMIP6, CIP2A, CISD2, CKAP5, CLASP2, CLCN5, CLK1, CLK4, CLPB, CMC1, CMSS1, CMTM6, CMTR1, CNIH3, CNOT1, CNOT2, CNOT4, CNOT6, CNOT6L, CNOT9, CNTLN, COG3, COG5, COG6, COMMD1, COMMD10, COP1, COPB1, COPS2, COPS4, COQ3, CORO1C, COX10, COX15, CPEB3, CPLANE1, CPNE3, CPQ, CPSF6, CPT2, CRADD, CRLS1, CRNKL1, CROT, CRPPA, CRY1, CRYBG3, CSNK1G1, CSTF3, CTDP1, CTDSPL2, CTNNBL1, CUL1, CUL2, CUL3, CUL5, CYB5B, CYB5R4, CYRIB, CYTH3, DAP, DARS1, DBR1, DCAF17, DCAF5, DCAF6, DCTN4, DCUN1D2, DCUN1D3, DDHD1, DDX10, DDX17, DDX39B, DDX5, DDX60L, DECR1, DENND4A, DENND5A, DENND6A, DENR, DERA, DESI2, DHX15, DHX29, DICER1, DIP2C, DIS3L2, DLG2, DLST, DMTF1, DMXL1, DNAJB14, DNAJC13, DNHD1, DNM1L, DNMT1, DOCK3, DOP1A, DPH6, DPY19L1, DROSHA, DSG2, DTNBP1, DTWD1, DTWD2, DUSP11, DYM, DYNC1I2, DYRK1A, DZIP3, EBAG9, EBF4, ECI2, ECPAS, EDC3, EDRF1, EEA1, EGLN1, EIF2AK3, EIF3E, EIF3H, EIF4B, EIF4EBP2, EIF4G3, ELF1, ELF2, ELMOD2, ELP1, ELP2, EMC1, EMC2, EMSY, EP300, EPC2, EPG5, EPHA4, EPRS1, ERC1, ERCC6, ERCC8, ERGIC2, ERI2, ERMARD, ERO1B, ESCO1, ETFA, ETNK1, EVI5, EWSR1, EXOC1, EXOC2, EXOC4, EXOC5, EXOG, EXT2, EYA3, FAF1, FAM120A, FAM120B, FAM135A, FAM13B, FAM161A, FAM162A, FAM184A, FAM234B, FAM76A, FAM76B, FAM91A1, FANCL, FANCM, FAR1, FARS2, FAXC, FBH1, FBXL17, FBXL20, FBXL4, FBXL5, FBXO11, FBXO25, FDX1, FEM1C, FER, FERRY3, FGF12, FGFR1OP2, FGFR3, FGGY, FHIP1B, FHIT, FIP1L1, FKTN, FNDC3A, FNIP1, FNIP2, FOCAD, FOXK2, FSTL1, FUBP1, FUBP3, FUS, FXN, FXR1, G2E3, G3BP1, GABPA, GALC, GAPVD1, GARRE1, GBA2, GBE1, GCLM, GDAP2, GFM1, GFM2, GIGYF2, GIN1, GIT2, GLDC, GLMN, GLS, GMDS, GMPS, GNL2, GOLGA4, GOLM2, GOLPH3, GPATCH2, GPATCH8, GPBP1L1, GPCPD1, GPR161, GRB10, GSK3B, GSTCD, GTF2A1, GTF2E1, GTF2E2, GTPBP10, GXYLT1, HACE1, HAUS6, HBP1, HBS1L, HDAC4, HEATR5B, HEATR6, HECTD1, HECTD4, HELZ, HERC1, HERC4, HERC5, HERC6, HERPUD1, HERPUD2, HFM1, HHAT, HIKESHI, HIVEP1, HLCS, HMBOX1, HMG20A, HNRNPA2B1, HNRNPA3, HNRNPC, HNRNPD, HNRNPK, HNRNPR, HNRNPU, HOMER1, HP1BP3, HSD17B12, HSD17B4, HSPA4, HSPA4L, HSPBAP1, HUWE1, IBTK, ICE1, ICE2, IDH3A, IFNGR1, IFRD1, IFT25, IFT43, IL15, IL1RAP, ILRUN, IMMP1L, ING3, INSYN1, INTS12, INTS15, INTS6, INTS7, INTS8, INVS, IP6K1, IP6K2, IPMK, IPO11, IPO8, IREB2, ITFG1, ITGB3BP, ITSN2, JMJD7, KALRN, KANSL1, KANSL3, KAT6A, KAT7, KATNAL1, KATNBL1, KCTD6, KDM1A, KDM1B, KDM3B, KDM4A, KDM4C, KDM5A, KDM6A, KHDC4, KIAA0753, KIAA1328, KIDINS220, KIF2A, KIF7, KLHDC1, KLHDC10, KLHL12, KLHL24, KLHL28, KMT2C, KMT2E, KPNA1, KPNA3, KPNA4, KPNA5, L2HGDH, L3MBTL3, LAMC1, LARGE1, LARP1B, LARP4, LARP4B, LATS1, LCLAT1, LCTL, LDLRAD1, LEMD3, LETM1, LIN52, LIN54, LMBR1, LMBRD1, LMLN, LRBA, LRCH3, LRIG2, LRPPRC, LRRC40, LRRC69, LRRCC1, LSM14A, LUC7L, LYRM7, LYST, MACO1, MACROH2A1, MAN1A2, MAP2K5, MAP3K1, MAP3K13, MAP3K4, MAP3K7, MAP4K3, MAPK1, MAPK14, MAPK8, MAPKAP1, MARK3, MAST2, MAT2A, MBD2, MBD5, MBIP, MBNL1, MBTD1, MCCC2, MDM4, MDN1, MED13, MED13L, MEF2A, METAP1, METTL15, METTL25, MFF, MFN1, MFSD8, MGA, MGAT4A, MGME1, MICU2, MICU3, MIER1, MINDY3, MIOS, MIPEP, MIPOL1, MKKS, MKLN1, MLH3, MLLT10, MLLT3, MMUT, MNAT1, MOB1B, MON2, MPDZ, MPHOSPH9, MPZL1, MRE11, MRPL3, MRPS27, MRRF, MRTFB, MSANTD2, MSL2, MTERF1, MTF2, MTMR1, MTMR2, MTREX, MTRR, MYEF2, MYH10, MYNN, MYO19, MYO9A, MYSM1, N4BP2L2, NAA15, NAA16, NAA25, NAA50, NAAA, NAALADL2, NADK, NAP1L1, NAPB, NARS2, NBAS, NBEA, NBEAL1, NCKAP1, NCOA5, NCOA6, NCOR1, NDC1, NDFIP1, NDUFA10, NDUFAF2, NDUFAF7, NDUFS1, NDUFS4, NDUFV2, NEDD4L, NEK1, NEK7, NEMP2, NF1, NFATC3, NFE2L1, NFE2L2, NFKB1, NFXL1, NFYC, NGLY1, NIPAL2, NIPBL, NIPSNAP3A, NKIRAS1, NKTR, NMD3, NME7, NNT, NOL10, NPTN, NR2C1, NR3C1, NRDC, NRF1, NSD1, NSMAF, NSMCE2, NSRP1, NT5DC1, NUBPL, NUDT19, NUDT7, NUFIP2, NUMA1, NUP133, NUP153, NUP155, NUP58, OGA, OGDH, OGT, OLA1, OPA1, ORC2, ORC4, ORC5, OSBPL11, OSBPL8, OSBPL9, OTUD4, OTUD7A, OXNAD1, OXR1, PACS1, PAM, PAN3, PANK2, PAPOLA, PAPSS1, PARG, PARM1, PARN, PARP11, PAXIP1, PCCB, PCF11, PCID2, PCMTD1, PCMTD2, PCNX1, PDCD6IP, PDE7A, PDHX, PDK1, PDK2, PDPR, PDS5A, PDS5B, PELI1, PER3, PGGT1B, PHC2, PHC3, PHF14, PHF20L1, PHF3, PHF6, PHIP, PIAS1, PIAS2, PIGN, PIK3CA, PIK3R4, PIKFYVE, PIP4P2, PITPNB, PKD2, PKM, PKN2, PLPP5, PM20D2, PNPLA8, PNPT1, POC1B, POC5, POLA1, POLI, POLK, POLR1B, POLR2B, POT1, PPA2, PPAT, PPHLN1, PPIP5K1, PPIP5K2, PPM1A, PPM1B, PPM1E, PPP1R13B, PPP1R9A, PPP2CA, PPP2R2D, PPP2R5E, PPP3R1, PPP4R1, PPP4R3A, PPP4R3B, PPP6R3, PPWD1, PRIM2, PRKAA1, PRKAA2, PRKAR2A, PRKCI, PRKDC, PRMT3, PRMT7, PRPF3, PRPF39, PRPF40A, PRPSAP2, PRRC2B, PRRC2C, PSEN1, PSMF1, PSMG2, PSPC1, PTAR1, PTCD2, PTCD3, PTPN12, PTPN2, PTPN21, PUM2, PUM3, PUS10, PUS7, PWWP2A, PXK, QNG1, QRSL1, QTMAN, R3HCC1L, R3HDM1, R3HDM2, RAB21, RAB3C, RAB3GAP1, RAB3GAP2, RAB43, RAB5A, RABGAP1L, RAD51B, RAD54L, RAD54L2, RAE1, RALGAPA1, RALGPS1, RANBP9, RAP1GAP, RARS2, RASA2, RASAL2, RASSF8, RB1CC1, RBBP6, RBCK1, RBM14, RBM17, RBM26, RBM28, RBM33, RBM39, RBM41, RBM43, RBM45, RBM6, RC3H2, RCHY1, RCL1, RCOR1, RCOR3, RDX, REL, RELCH, REPS1, RERE, REST, REV1, RFX7, RHOBTB2, RHOT1, RIC1, RIC3, RICTOR, RIF1, RIT1, RLF, RMDN1, RNF111, RNF115, RNF13, RNF135, RNF14, RNF150, RNF157, RNF169, RNGTT, RNLS, RNPC3, ROCK1, ROCK2, RPAP2, RPP14, RPRD1A, RPS6KB1, RPS6KC1, RREB1, RRN3, RRP8, RSRP1, RTN3, RTN4IP1, RTTN, RUFY2, RYK, SACM1L, SALL3, SAMD8, SAMTOR, SARAF, SARDH, SBF2, SCAF11, SCAF8, SCAI, SCAPER, SCARB1, SCARB2, SCFD1, SCFD2, SCLT1, SCMH1, SCYL3, SDCBP, SDHAF2, SDHB, SDHC, SEC24B, SEC31A, SEC31B, SEH1L, SENP2, SENP6, SENP7, SEPSECS, SERBP1, SESTD1, SETD1B, SETD2, SETD5, SETDB2, SETMAR, SETX, SF1, SF3B1, SFMBT1, SFPQ, SFSWAP, SGTA, SH3GLB1, SHOC2, SIAH1, SIN3A, SKIC3, SLAIN2, SLC12A6, SLC17A5, SLC18B1, SLC19A2, SLC25A12, SLC25A16, SLC25A17, SLC25A29, SLC25A30, SLC25A36, SLC25A37, SLC25A40, SLC29A2, SLC30A7, SLC30A9, SLC35A1, SLC35A5, SLC35B3, SLC35D1, SLC35D4, SLC35F5, SLC38A6, SLC38A9, SLC39A9, SLC41A3, SLC46A3, SLC49A4, SLC4A7, SLC5A2, SLF2, SLMAP, SLTM, SLX4IP, SMAD2, SMAD4, SMAP1, SMARCAD1, SMC1A, SMC4, SMCHD1, SMG1, SMG7, SMURF1, SNRK, SNTB2, SNX13, SNX14, SNX19, SNX2, SNX24, SNX4, SOS1, SOS2, SP3, SPATA7, SPATS2L, SPG11, SPIDR, SPIN1, SPPL3, SRBD1, SREK1, SRFBP1, SRPK1, SRPK2, SRRM1, SRSF11, SRSF6, SS18, SSH2, ST3GAL3, ST7, ST7L, STAG1, STAG2, STAM2, STARD7, STARD9, STAU2, STK24, STK3, STRN, STRN3, STT3A, STT3B, STX16, STX17, STX18, STX7, STX8, STXBP3, STXBP4, SUCLG1, SUCLG2, SUMF1, SUPT20H, SUPV3L1, SUSD6, SWT1, SYNGAP1, SYT14, TAB3, TADA1, TAF15, TAF2, TANK, TAPT1, TARBP1, TASOR, TATDN1, TATDN3, TBC1D12, TBC1D19, TBC1D23, TBC1D32, TBC1D5, TBCA, TBCEL, TBCK, TBPL1, TCERG1, TCTN3, TDRD3, TENT2, TENT4A, TENT4B, TERF2, TFB1M, TFG, THADA, THAP6, THOC2, TIA1, TIMMDC1, TJP1, TM7SF3, TMEM106B, TMEM117, TMEM131, TMEM161B, TMEM168, TMEM178B, TMEM260, TMEM62, TMEM63A, TMEM67, TMEM87A, TMF1, TMPO, TMX1, TMX3, TMX4, TNK2, TNKS, TNKS2, TNPO1, TOGARAM1, TOP2B, TOPBP1, TOR1AIP1, TP53BP1, TP53INP1, TPK1, TPP2, TRAK2, TRAPPC11, TRAPPC13, TRAPPC8, TRDMT1, TRIM24, TRIM25, TRIM33, TRIM44, TRIP12, TRIT1, TRMT11, TRMT13, TRPC1, TRPM7, TRPV1, TRRAP, TSG101, TSGA10, TSLIG1, TTC13, TTC14, TTC17, TTC21B, TTC23, TTC28, TTC32, TTC39C, TTLL12, TTLL5, TUBE1, TUBGCP3, TUBGCP4, TUT4, TUT7, TXNDC11, TXNDC16, TXNL1, TXNRD3, TYW3, UBA5, UBA6, UBAC2, UBAP2, UBAP2L, UBE2D4, UBE2E3, UBE2G2, UBE2K, UBE3C, UBLCP1, UBN2, UBP1, UBQLN1, UBR1, UBR2, UBR3, UBR5, UCHL5, UEVLD, UFM1, UFSP2, UGGT1, UIMC1, ULK2, ULK4, UMAD1, UNC79, UQCC1, URI1, USO1, USP14, USP15, USP16, USP20, USP25, USP28, USP34, USP36, USP38, USP47, USP8, USP9X, USPL1, UVRAG, VAPA, VIRMA, VMP1, VPS13C, VPS37B, VPS41, VPS45, VPS50, VPS52, VPS54, VPS8, VRK1, VRK2, VTA1, VTI1A, VWA8, WAC, WASHC3, WASHC4, WASL, WDR26, WDR33, WDR43, WDR7, WDR70, WRN, WWC3, WWOX, XKR6, XPO1, XPO4, XPOT, XRCC4, XRCC5, XRN1, XRN2, YAF2, YES1, YIPF1, YLPM1, YTHDC2, YTHDF3, YWHAE, ZBTB1, ZBTB10, ZBTB24, ZBTB25, ZBTB40, ZBTB44, ZC3H11A, ZC3H3, ZC3H6, ZC3HC1, ZCCHC4, ZCCHC7, ZDHHC17, ZFAND3, ZFAND6, ZFC3H1, ZFPM2, ZFR, ZFYVE28, ZFYVE9, ZMAT1, ZMPSTE24, ZMYM1, ZMYM2, ZMYM4, ZMYM6, ZNF106, ZNF148, ZNF16, ZNF175, ZNF18, ZNF207, ZNF219, ZNF227, ZNF23, ZNF273, ZNF292, ZNF326, ZNF337, ZNF383, ZNF407, ZNF44, ZNF442, ZNF451, ZNF471, ZNF502, ZNF507, ZNF512, ZNF517, ZNF527, ZNF568, ZNF620, ZNF644, ZNF654, ZNF655, ZNF667, ZNF7, ZNRF1, ZNRF2, ZRANB1, ZW10, ZXDC, ZZEF1

Column: 41467_2022_33140_MOESM5_ESM.xlsx-322320_3_data_set_6842449_rh6lh-AST_Knn_m2
Caption: segregation, we identified pathways that are differentially weighted in each microglia subtype using gene module**2**  Supplementary Data 2
Genes (881): A1BG, A2M, AADAT, ABCA3, ABCB10, ABCB8, ABHD12B, ABHD16A, ABHD6, ACAA1, ACAD10, ACADVL, ACAP3, ACE, ACER2, ACOX3, ACSM3, ACTG2, ACTR3B, ADAM15, ADAM2, ADAMTS5, ADAMTSL3, ADAP2, ADCK1, ADGRD1, ADRB1, ADSL, AEBP1, AGMAT, AGPAT4, AHSP, AIMP1, AIMP2, AK5, AKNA, AKR1A1, AKT2, ALDH3A1, ALDH3A2, ALDH8A1, ALKBH6, ALKBH8, ALOX12, ALOX5AP, AMHR2, AMPD3, AMZ2, ANAPC4, ANKRA2, ANKRD55, ANKZF1, AP4M1, APEH, APOC2, ARFRP1, ARHGAP22, ARHGAP8, ARID3B, ARID5B, ARL3, ARPC1B, ASB7, ASIC1, ASPHD1, ASPSCR1, ASS1, ATF5, ATG16L1, ATP6V0D1, ATP8B1, ATXN2L, AZIN2, B3GNT4, BAIAP3, BAMBI, BANK1, BAZ2A, BCL2L12, BCL9, BICDL2, BICRAL, BLNK, BLTP3A, BPGM, BPIFC, BRAT1, BTBD16, BTG3, BUB1B, C11orf68, C14orf132, C1QTNF1, C21orf91, C3orf62, C4orf51, C5orf58, CA13, CA4, CA9, CACNA2D2, CADM3, CALU, CAMTA2, CAND1, CAPN8, CARD6, CARMIL2, CASR, CAV2, CAVIN1, CAVIN2, CBR4, CC2D1A, CCDC142, CCDC152, CCDC18, CCDC28A, CCDC78, CCHCR1, CCM2, CCN1, CD34, CD37, CD40, CD5, CD96, CDC123, CDC7, CDCA5, CDHR3, CDK5RAP3, CDKL1, CDKN1A, CENATAC, CEP135, CEP250, CEP41, CEP57, CERCAM, CES2, CES4A, CFAP141, CFAP20, CHEK2, CHMP6, CHRM2, CHRNA3, CHRNA5, CHURC1, CILK1, CLCN2, CLDND2, CLINT1, CNNM3, CNTN6, CNTROB, COG2, COG7, COL26A1, COL6A3, COLEC11, COMP, COQ9, CPNE6, CPSF3, CPSF7, CRHR2, CRLF3, CRYBB1, CSNK2A2, CSRNP2, CTC1, CTCFL, CTSD, CTTN, CTXN1, CUL9, CUX2, CWF19L2, CX3CL1, CXCL16, CYP27A1, CYP2E1, CYP2F1, CYS1, DBF4B, DCAF4, DCPS, DDAH2, DDHD2, DDR2, DDX27, DDX31, DEF6, DENND2C, DENND3, DFFA, DGCR8, DGKA, DHDDS, DHRS7B, DHX16, DIAPH1, DLK1, DLK2, DMC1, DNA2, DNAAF1, DNAH1, DNAH3, DNAH8, DNAI2, DOC2B, DPH7, DPP9, DPT, DPY19L2, DRC2, DUSP19, DZANK1, E2F5, EAF1, EARS2, EDEM2, EEF1AKMT2, EFCAB11, EHD2, EIF4ENIF1, ELK3, EMC6, ENPP1, EPDR1, EPHB2, EPSTI1, ERAP1, ERBB2, ERICH3, ERMAP, ESR2, EXOSC5, EXOSC7, EXPH5, F7, FABP6, FAIM, FAM133B, FAM167A, FAM185A, FAM193B, FAM20B, FAM229B, FAM3B, FAM50A, FAM78B, FAM89A, FAM8A1, FANCA, FARP2, FARSA, FASLG, FBP1, FBXL19, FBXL22, FBXO9, FERMT3, FGF9, FHDC1, FHOD1, FIBIN, FITM2, FKBP15, FLCN, FLII, FOSL2, FOXF1, FOXO6, FPGS, FUCA2, FXR2, FYTTD1, FZD1, FZR1, GALNT3, GAR1, GARIN1A, GAS2L1, GATA2, GBA1, GCDH, GCKR, GCLC, GDF10, GDPD5, GIGYF1, GIP, GIPC2, GJC3, GLB1, GLE1, GLT8D2, GMEB1, GMIP, GNGT2, GNPAT, GNPTG, GPA33, GPANK1, GPLD1, GPN1, GPN2, GPR108, GPR156, GRHL1, GRIN1, GRM1, GRTP1, GSDMD, GSKIP, GSTA4, GTF3C2, GTF3C3, GTPBP8, GUSB, H2AZ2, HAT1, HBQ1, HBZ, HCK, HDAC3, HEATR1, HECW1, HKDC1, HLA-E, HLX, HM13, HMGCL, HMGXB3, HOMER3, HOOK1, HOXA2, HOXA9, HPS5, HPSE2, HR, HRG, HSF4, HSH2D, HSPA1L, HTRA2, HYCC2, HYKK, IARS2, ICAM3, IDH2, IFI6, IFIT2, IFNGR2, IFT27, IFT38, IGF1, IHO1, IL10RB, IL17RA, IL18, IL1RAPL2, IL20RA, IMMT, IMP4, IMPA1, IMPACT, INF2, INHBB, INPP5B, INSIG2, IPPK, IQANK1, IQCE, IQCM, IQUB, IRF4, IRF5, IRF9, ITGA5, ITGA9, ITPA, JAK2, JHY, JPH1, KAT5, KAT8, KCNH2, KCNJ6, KCTD15, KDM6B, KGD4, KIAA0586, KIF17, KIF3B, KIF3C, KLF11, KLF15, KLHL15, KLHL27, KLK5, KLK6, KLK8, KNSTRN, KRT26, KYNU, LAMTOR5, LAS1L, LDB3, LGALS8, LHCGR, LHX4, LMAN1L, LMAN2L, LMNA, LMTK3, LMX1A, LNX1, LPCAT2, LRRC23, LRRC36, LRRC38, LRRC66, LSM1, LTC4S, LTF, LY6E, MAGOH, MAJIN, MALL, MALT1, MAN1B1, MAN2A2, MANBA, MAP3K9, MAP4K2, MAPDA, MARVELD3, MASP2, MBTPS1, MCAT, MCRS1, METTL17, METTL6, MFSD2A, MGAM, MIB1, MIDN, MINPP1, MLIP, MLXIPL, MMAA, MND1, MNMIP1, MOGAT3, MORN2, MPEG1, MPND, MPPE1, MRM1, MRPL17, MRPL21, MRPL49, MRPL54, MRPS25, MRPS35, MRTO4, MSN, MSRB2, MTBP, MTFR1, MTHFSD, MTIF2, MTMR11, MTMR8, MTNAP1, MTRFR, MTUS2, MTX1, MUTYH, MVP, MX2, MXRA5, MYBBP1A, MYH14, MYH15, MYO15A, MYO15B, MYO3B, MYOM1, NAA60, NAB1, NACAD, NAPEPLD, NCAPD2, NCAPG2, NCAPH, NCF1, NCK1, NCOA3, NDUFA9, NECAP2, NEK9, NFKBIA, NFKBIB, NIBAN2, NIPSNAP1, NLRC5, NMB, NMI, NMUR2, NOD1, NOP53, NPEPL1, NPM2, NRBF2, NRSN2, NSUN6, NT5DC2, NTMT1, NUBP1, NUCB2, NUP54, NUP88, NXPE3, NYNRIN, OBI1, OGDHL, OPN1SW, OSBPL2, OTC, OTUD3, PAH, PAPPA, PAQR8, PARP16, PATL1, PATZ1, PCOLCE2, PDE4A, PDGFB, PDK3, PDZD7, PEF1, PEX11A, PEX16, PFDN1, PFKFB4, PGP, PHLDB3, PHOX2A, PICK1, PIDD1, PIGB, PIGL, PIGU, PIGZ, PIK3CG, PIK3IP1, PIN4, PINX1, PIP5K1A, PKMYT1, PKNOX2, PLA2G6, PLBD1, PLCB3, PLIN1, PLK1, PLK3, PLOD3, PM20D1, PMP2, PNPLA6, POFUT1, POFUT4, POLR2F, POP7, POPDC1, PPARD, PPARG, PPEF1, PPIC, PPP1R14B, PPP1R1C, PPP1R35, PPP1R3B, PPP5C, PPRC1, PREP, PREPL, PRKD2, PRKRIP1, PRPF6, PRPSAP1, PRR11, PRR12, PRR7, PRSS53, PRXL2C, PSKH1, PSMA5, PSMC1, PSMD11, PSMG4, PTDSS1, PTK7, PTRH1, PTRH2, PXT1, PXYLP1, PZP, QSOX1, QTGAL, QTRT1, RAB35, RABL3, RAC2, RACGAP1, RAD52, RADIL, RALB, RARG, RASIP1, RBBP8, RBM19, RBM20, RBP4, RCN3, RECQL5, REELD1, RETREG3, RFWD3, RGS17, RGS6, RHOBTB1, RHOD, RIBC1, RIPK1, RLIG1, RND2, RND3, RNF114, RNF139, RNF149, RNF168, RNF170, RNF175, RNF2, RNF20, RNF212, ROBO3, RPAP1, RRP15, RRP1B, RRP7A, RSPO3, RTBDN, RTKN, RTN1, RXYLT1, S100A2, SACK1A, SAP30BP, SAP30L, SAT1, SAXO4, SBSPON, SCCPDH, SCGB3A1, SCML2, SCPEP1, SDF2, SELENOM, SELENON, SERPINA1, SERPIND1, SF3B3, SFRP4, SFXN1, SGSM2, SH2B3, SH2D6, SHLD1, SHMT2, SIDT1, SINHCAF, SKOR1, SLC22A6, SLC25A23, SLC25A26, SLC25A28, SLC26A11, SLC27A4, SLC2A7, SLC31A2, SLC35H1, SLC38A7, SLC39A3, SLC45A1, SLC4A2, SLC66A3, SLC7A5, SLC7A6OS, SLC7A8, SLC8B1, SLC9A2, SLCO4C1, SLK, SMAD7, SNAI2, SNAP29, SNAP47, SOX30, SP1, SP140, SP2, SP4, SPAM1, SPATA1, SPHKAP, SPMIP2, SPMIP6, SPNS1, SPRED3, SREK1IP1, SRR, SSBP1, ST6GALNAC2, STAB1, STAMBP, STAT5B, STC1, STK26, STK31, STN1, STPG4, STRADB, STXBP2, SULT2A1, SUMO2, SURF4, SVOPL, SYCE1, SYNJ2BP, SYPL2, TAF8, TAMM41, TARS2, TBC1D10C, TBC1D31, TBCCD1, TBX3, TBX6, TCEANC2, TDG, TEP1, TEX264, TFEB, TGDS, TGFA, TGFB1I1, TGFBI, TGFBR1, TGFBR3L, THOC5, THUMPD3, TIMM50, TLL1, TLL2, TM9SF4, TMBIM1, TMEM11, TMEM176B, TMEM214, TMEM231, TMEM234, TMEM255B, TMEM41B, TMEM53, TMEM64, TMOD1, TMPRSS13, TMTC3, TNFRSF1A, TNFRSF25, TNIP1, TOE1, TPMT, TPR, TRA2B, TRAF4, TRAFD1, TRAM2, TRAPPC2L, TRIB1, TRIM22, TRIM26, TRIM36, TRIM71, TRIOBP, TRIP10, TRIQK, TRPC4AP, TSC2, TSEN15, TSHZ3, TSPAN12, TSPAN15, TSPAN3, TSTD3P, TTC31, TTLL1, TTPAL, TXLNB, TXNL4A, TYMP, TYROBP, UBA7, UBAP1L, UBE2I, UBXN11, UBXN2B, UGCG, UNG, UPF2, USP13, UTP20, VANGL2, VDAC2, VLDLR, VPS16, VPS35L, VPS9D1, WBP1, WBP2NL, WDR11, WDR25, WDR44, WDR6, WDR83, WDR86, WDSUB1, WNT3A, WT1, XPA, XPC, XPO5, XYLT2, YARS1, YTHDC1, ZBTB45, ZC3H7A, ZC3HAV1, ZDHHC15, ZDHHC24, ZDHHC8, ZFP37, ZNF212, ZNF224, ZNF225, ZNF236, ZNF250, ZNF362, ZNF433, ZNF513, ZNF518A, ZNF549, ZNF558, ZNF652, ZNF746, ZNF764, ZNF789, ZNF790, ZNFX1, ZWINT, ZYX

Column: 41467_2022_33140_MOESM5_ESM.xlsx-322320_3_data_set_6842449_rh6lh-AST_Knn_m3
Caption: segregation, we identified pathways that are differentially weighted in each microglia subtype using gene module**2**  Supplementary Data 2
Genes (987): ABAT, ABCD2, ABHD2, ABI1, ABR, ABTB3, ACO1, ACSS1, ACVR1, ADAMTS17, ADAMTS19, ADAMTS3, ADAMTS7, ADAMTSL2, ADCY1, ADCY2, ADCY8, ADCY9, ADD3, ADGRA3, ADGRB1, ADGRB3, ADGRG3, ADGRL3, ADGRL4, ADGRV1, ADORA1, ADORA2B, ADRA1A, AFDN, AFF1, AGBL4, AGMO, AHCYL1, AHCYL2, AK4, AKAP13, AKAP7, AKT3, ALDH1A1, ALDH1L1, AMMECR1, AMOT, AMZ1, ANGPTL4, ANK1, ANKMY2, ANKRD28, ANO5, ANO6, ANOS1, ANTXR1, ANTXR2, APBA1, APBA2, APC, APPL2, ARHGAP17, ARHGAP26, ARHGAP29, ARHGAP31, ARHGAP32, ARHGAP42, ARHGAP5, ARHGEF26, ARHGEF6, ARID2, ARL15, ARMH4, ARSJ, ARX, ASAP1, ASAP2, ASPH, ASTN1, ASTN2, ASXL1, ATAD2B, ATF7IP, ATG10, ATL2, ATOH8, ATOSA, ATP10D, ATP13A4, ATP2B2, ATP2C1, ATP2C2, ATRNL1, AUTS2, AVPR1B, BAALC, BACH2, BAZ2B, BCAM, BCAS1, BCAS4, BCL2, BCO2, BEGAIN, BMAL1, BMAL2, BMP1, BMP6, BMP7, BMPR1B, BMPR2, BOC, BPTF, BRINP1, BRINP2, BRINP3, C16orf89, C1QL2, C2orf72, C3orf70, CABLES1, CACHD1, CACNA1A, CACNA1D, CACNA2D1, CACNB2, CACNG5, CADM1, CADM2, CAMK2G, CAMKMT, CARMIL1, CASK, CBARP, CBFB, CCDC50, CCDC85C, CCDC88A, CCN4, CCNJL, CCSER1, CCSER2, CD2AP, CD82, CDC42BPA, CDC42SE2, CDH10, CDH11, CDH19, CDH2, CDH20, CDH6, CDYL2, CECR2, CEP350, CEP85L, CFAP20DC, CFAP99, CGNL1, CHD7, CHD9, CHKA, CHL1, CHRDL1, CHST11, CITED1, CLASP1, CLCN3, CLDN10, CLEC16A, CLIC4, CLTCL1, CLYBL, CNKSR2, CNKSR3, CNN3, CNTN1, COBLL1, COL13A1, COL16A1, COL17A1, COL27A1, COL5A3, COLEC12, CPE, CPEB4, CPED1, CPT1A, CPXM2, CREB3L2, CREBBP, CRIM1, CRISPLD2, CRYL1, CSGALNACT1, CSNK1G3, CSPG5, CSRNP3, CTH, CTNNA2, CTNNBIP1, CTNND2, CUX1, CWC27, CYFIP2, CYP7B1, CYRIA, CYTH1, DAB1, DAB2IP, DACH1, DACT1, DAGLA, DBX2, DCC, DCLRE1C, DCUN1D4, DCX, DDAH1, DDO, DENND1A, DENND1B, DENND2B, DENND4C, DGKB, DHX32, DIAPH2, DIPK1A, DISP1, DISP3, DLC1, DLGAP2, DLGAP4, DLL1, DMD, DNAAF9, DNAI3, DNAJC1, DNAJC6, DNER, DNM3, DOCK1, DOCK4, DOCK5, DOK5, DOK6, DPF3, DPH5, DPP6, DPP8, DRC4, DSG4, DST, DUSP10, DUSP4, DUSP6, DYNC2I1, E2F3, EAF2, ECHDC1, EDA, EDAR, EFEMP1, EFNA5, EFNB2, EGFR, EHBP1, EHD1, EHD3, EHHADH, ELMOD1, ELN, ELP4, EMID1, EMX2, ENAH, ENDOU, ENO1, ENPP6, ENTPD1, EOGT, EPAS1, EPB41L2, EPB41L4A, EPB41L5, EPC1, EPHA6, EPHB1, EPHB3, EPM2A, EPN2, EPS15, EPS8, ERBB4, ERBIN, ERCC6L2, ERN1, ESYT3, ETNK2, ETV1, ETV4, ETV5, EVA1C, EXOC3L4, EXOC6, EXT1, EYA2, EZH2, EZR, FABP7, FADS2, FAM107A, FAM124A, FAM171B, FAM222B, FAM53B, FANK1, FAS, FAT3, FBXL7, FBXO15, FBXO7, FBXW11, FCHO2, FERMT2, FEZ2, FGD3, FGD4, FGD6, FGF14, FGFR1, FGFR2, FGL1, FHIP1A, FHOD3, FIGN, FLNB, FMN2, FMNL2, FNBP1, FNDC3B, FOLH1, FOXN2, FOXN3, FOXO1, FOXO3, FRA10AC1, FRAS1, FREM1, FRMD4A, FRMPD1, FRY, FSIP2, FSTL5, FTO, FUT8, FYN, GABBR2, GABRA2, GABRB1, GALNT10, GALNT11, GALNT12, GALNT2, GALNT7, GBF1, GCA, GEN1, GFOD1, GLCCI1, GLI3, GLIS3, GNAL, GNAO1, GNAQ, GNG2, GPAM, GPC4, GPC5, GPD2, GPHN, GPI, GPM6A, GPM6B, GPSM2, GRAMD1B, GRAMD1C, GRIK4, GRIN2C, GRK3, GRM3, GSAP, GSE1, GTF2F2, GUCY1A2, HCN2, HELB, HEPACAM, HEPH, HGF, HHATL, HHIP, HIBADH, HIF1A, HIP1R, HIPK2, HIVEP3, HK1, HMCN1, HMGN3, HNRNPLL, HOPX, HPN, HS3ST3B1, HS6ST2, HUNK, HYCC1, IDH1, IFT88, IGSF11, IKZF2, ILDR2, INSYN2B, IQGAP2, IRAG1, IRAK2, IRAK3, ITGB5, ITPR2, ITPRID1, ITPRID2, ITSN1, JADE1, JAG1, JAK1, JAKMIP1, JAKMIP2, JARID2, KANK1, KAT2B, KAT6B, KCND2, KCND3, KCNJ16, KCNK1, KCNT2, KCTD8, KDM5B, KIAA0232, KIAA0319, KIAA1549, KIAA1958, KIF13A, KIF16B, KIF21B, KIF26B, KIFC3, KLF12, KLHL14, KLHL3, KLHL32, KLHL7, KRT84, KYAT3, LAYN, LDB2, LGI1, LGR4, LGR5, LGR6, LHFPL2, LHFPL6, LHX2, LIFR, LIMCH1, LMCD1, LMO2, LMO3, LPP, LRIG1, LRP1, LRP1B, LRRC8C, LRRFIP1, LRRTM3, LSAMP, LTBP2, LUZP2, LYN, LYPD6, LYPD6B, MACF1, MACROH2A2, MAGI1, MAGI2, MAML2, MAML3, MAP2K6, MAP3K19, MAP3K3, MAP3K5, MAP4K4, MAPK12, MAPK4, MAPKBP1, MARK1, MAST4, MB21D2, MBOAT2, MCC, MCM10, MCOLN2, MCTP1, MCUB, MCUR1, ME2, MEAK7, MED12L, MED15, MEGF10, MEGF11, MEGF9, MEIKIN, MEIS1, MERTK, MFAP3L, MFGE8, MGAT4C, MGAT5, MGLL, MICAL1, MID1, MINK1, MITF, MMP3, MMS22L, MN1, MOCOS, MOXD1, MPPED2, MPRIP, MRAS, MREG, MSI2, MTCL2, MTM1, MTMR10, MTMR3, MTR, MTSS2, MTTP, MTUS1, MXD4, MYO10, MYO18B, MYO5C, MYO6, MYO9B, NAA40, NADK2, NALF1, NCAM2, NCEH1, NCKAP5, NCOA1, NCOR2, NDNF, NDRG2, NEBL, NECAB1, NECTIN3, NEGR1, NEO1, NETO2, NFASC, NFIA, NFIB, NHERF1, NHSL1, NID2, NKD1, NLGN1, NOL4, NOTCH2, NOTCH4, NOVA1, NPAS2, NPAS3, NPNT, NQO1, NR2E1, NR3C2, NRCAM, NRG3, NRP1, NRP2, NRXN1, NT5C2, NT5E, NTM, NTNG2, NTRK2, NTRK3, NUDT3, NUMB, NWD1, OAF, OLFM2, OPHN1, OPRK1, OSBPL7, OTOGL, OTX2, OVCH1, OXCT1, P3H2, P4HA1, PACRG, PANX1, PARD3, PARD3B, PARP8, PARVA, PARVB, PAWR, PAX6, PBX1, PCCA, PCDH10, PCDH17, PCDH19, PCDH7, PCDH9, PCSK5, PCYT1B, PDCD4, PDE1A, PDE3B, PDE4B, PDE4D, PDE5A, PDE7B, PDGFRB, PDLIM5, PDSS2, PDZRN3, PEAK1, PEBP4, PELI2, PEX5L, PFKP, PGM3, PHACTR2, PHACTR3, PHF21A, PHKA1, PHKB, PHLPP1, PHYH, PHYHIPL, PID1, PIP5K1B, PIPOX, PKIB, PLA2G5, PLCB1, PLCH1, PLCL2, PLD1, PLD5, PLEKHA6, PLEKHD1, PLEKHO2, PLPP1, PLXDC2, PNPLA7, POFUT3, POU2F1, PPARGC1A, PPM1K, PPM1L, PPP1R12A, PPP1R12B, PPP1R3C, PPP2R2B, PPP2R5A, PPP3CA, PPP3CC, PPP4R4, PRDM11, PRDM5, PREX1, PREX2, PRICKLE2, PRKCE, PRKD1, PRKN, PRR16, PRR5, PSD2, PSD3, PSMD1, PTBP2, PTBP3, PTCH1, PTEN, PTGFRN, PTK2, PTN, PTPN14, PTPN4, PTPN9, PTPRA, PTPRD, PTPRJ, PTPRM, PTPRQ, PTPRZ1, PYGO1, QKI, RAB11FIP2, RAB22A, RAB28, RAB30, RAB31, RAI14, RALGAPA2, RALGPS2, RALYL, RANBP3L, RAP1GDS1, RAPGEF1, RAPGEF3, RAVER2, RB1, RC3H1, RCBTB2, RESF1, REV3L, RFTN2, RGR, RGS20, RGS7, RGSL1, RHBDL3, RHOBTB3, RHOJ, RHPN2, RIC8B, RIDA, RIMS1, RIN2, RLBP1, RMND5A, RNF130, RNF144A, RNF144B, RNF38, ROBO1, ROBO2, RORA, RORB, RPE65, RPS6KA3, RPS6KA5, RSF1, RSRC1, RTN4RL1, RUNX1T1, RYR2, SALL2, SAMD4A, SASH1, SAV1, SCARA3, SCD5, SCN1B, SCRT2, SCUBE1, SDC2, SEC14L1, SEL1L2, SEL1L3, SEMA4A, SEMA4D, SERTAD4, SESN1, SESN3, SETBP1, SETD3, SEZ6, SEZ6L, SFI1, SFMBT2, SGCD, SGCE, SGIP1, SGK3, SH2D4A, SH3RF1, SH3RF2, SH3RF3, SHC3, SHC4, SHROOM2, SIK2, SIL1, SIM2, SIN3B, SIPA1L3, SLC10A7, SLC12A3, SLC13A3, SLC13A5, SLC15A2, SLC16A3, SLC16A7, SLC1A2, SLC1A3, SLC20A2, SLC23A2, SLC24A3, SLC25A15, SLC25A21, SLC25A25, SLC25A33, SLC25A42, SLC27A1, SLC27A3, SLC27A6, SLC2A12, SLC35F1, SLC37A1, SLC39A12, SLC4A4, SLC4A8, SLC6A11, SLC6A9, SLC7A10, SLC7A11, SLC9A7, SLCO1C1, SLIT1, SMAD1, SMO, SMURF2, SMYD3, SNCAIP, SND1, SNX16, SNX25, SNX9, SOBP, SORT1, SOX13, SOX5, SOX6, SPACA6, SPAG9, SPECC1, SPEG, SPOCK1, SPON1, SPRED1, SPRED2, SPRY1, SRGAP1, SRGAP3, SSBP2, ST8SIA5, STIM2, STON2, STOX2, STXBP5L, STXBP6, SULF1, SUSD1, SYDE2, SYNE1, SYT16, SYT17, TANC2, TAOK3, TAX1BP1, TBL1X, TBL1XR1, TCF12, TCF4, TCF7L2, TDRP, TEAD1, TEC, TENM2, TENM3, TESK2, TET2, THRB, TIAM2, TIMP3, TIPARP, TIPE3, TLE1, TLE5, TLK1, TLN2, TMCC1, TMEM108, TMEM114, TMEM131L, TMEM132B, TMEM132C, TMEM135, TMEM163, TMEM164, TMEM170A, TMEM170B, TMEM184B, TMEM74, TMOD2, TMPRSS3, TMTC1, TMTC2, TMTC4, TNFAIP2, TNIK, TNRC6A, TNRC6B, TNS3, TOX, TOX3, TPCN1, TRAK1, TRAPPC12, TREH, TRERF1, TRIB2, TRIM2, TRIM9, TRPM1, TRPM3, TRPS1, TSHZ1, TSPAN5, TTBK2, TTC19, TTC33, TTYH2, TTYH3, TUB, TUFT1, TULP3, TWSG1, TXK, UBASH3B, UBE2E2, UCMA, UHRF1, UHRF2, UNC5C, UNC5D, USP24, USP48, USP53, VAC14, VAV3, VEGFA, VOPP1, VPS37A, WASF3, WDFY3, WDR17, WIF1, WNK3, WNT5B, WNT7A, WSCD1, XPR1, XRCC2, YAP1, ZBTB7C, ZC4H2, ZFHX3, ZFHX4, ZMYND8, ZNF195, ZNF462, ZNF521, ZNF532, ZNF596, ZNF608, ZSWIM6
